Source: Rummagene, which extracts columns of genes from supplementary tables. Genes are given as human symbols even where the study used another organism, and not in the table's order.

Genes (55): CRY1 NEIL1 RPA1 RBBP8 POLD1 MSH5 POLD2 ZSWIM7 PARG OGG1 PALB2 PPM1D PARP1 HLTF SIRT1 POLE3 UBE2V2 TOP3A GADD45G DCLRE1B DDIT3 POLL MRE11 WRN RRM2B POLA1 NEIL2 PRPF19 APEX1 FANCE ALKBH2 PPP1R15A CSNK2A2 GTF2H3 NTHL1 APTX BAX HERC2 MAPK12 MLH1 SMC6 CDK7 LIG3 RAD23A DCLRE1A NBN UNG HELQ PMS1 MUTYH PRKDC RAD51C ALKBH3 CDC25A FAN1
Column: 41388_2022_2239_MOESM14_ESM.xls-Foglio1-Unnamed_0
Caption: of stem-like cells, in normal mammospheres overexpressing MYC (Fig. 1A and Supplementary Table 6) (GSE**8**)  Supplementary Table 8

Genes (56): PARK7 MAD2L2 TDG MLH3 XPA FANCC RAD9A LIG1 USP1 XAB2 CHEK2 PARP2 RNF8 POLE GTF2H1 CHAF1A MDC1 PDS5B KHDRBS1 GTF2E2 MMS19 POLD4 SHLD2 RNF4 LIG4 RECQL4 POLM ATM SHPRH BRCA1 RMI1 BBC3 WDR48 RPA4 MNAT1 POLG PAXIP1 EME1 ATRIP TREX1 FAAP24 ERCC1 DNA2 RECQL5 RIF1 EXO1 BLM APEX2 RPLP0 RPA2 MCPH1 XRCC1 GTF2H4 CCNH ERCC3 ERCC4
Column: 41388_2022_2239_MOESM14_ESM.xls-Foglio1-Unnamed_3
Caption: of stem-like cells, in normal mammospheres overexpressing MYC (Fig. 1A and Supplementary Table 6) (GSE**8**)  Supplementary Table 8

Genes (53): POLE4 MSH2 GADD45A CHEK1 CLK2 BARD1 PMS2 FAAP20 POLD3 FANCD2 MSH6 RAD51 SPO11 MBD4 SLX1A TP53BP1 ERCC2 MUS81 GUSB FANCA EME2 UBE2N FEN1 XRCC2 CIB1 NUDT15 RPA3 POLB REV3L UBE2T PCNA B2M PER1 UBE2B GTF2H2 UVSSA RDM1 RAD54L POLE2 SETMAR TDP1 XRCC6 ERCC5 NUDT1 SMUG1 MSH3 FANCG XRCC3 RAD23B CDC25C PNKP SMC1A DDB2
Column: 41388_2022_2239_MOESM14_ESM.xls-Foglio1-Unnamed_6
Caption: of stem-like cells, in normal mammospheres overexpressing MYC (Fig. 1A and Supplementary Table 6) (GSE**8**)  Supplementary Table 8

Genes (66): BLM NBN RAD23B PAXIP1 POLE3 FEN1 DCLRE1B EME1 BAX PALB2 RAD54L BBC3 SMUG1 FANCD2 FANCA KHDRBS1 LIG3 MSH3 RAD51C FANCG USP1 PCNA ATRIP DCLRE1A APEX2 ERCC4 DNA2 CDC25A TDP1 CHEK2 CDK7 UBE2N PRPF19 RPA3 PRKDC UBE2V2 CIB1 POLB XRCC2 CHAF1A EXO1 POLE2 LIG1 MSH6 RAD51 PARP1 UNG PARG FANCC RECQL4 BARD1 POLD2 POLA1 CDC25C RDM1 NUDT1 CHEK1 HLTF RMI1 UBE2T RBBP8 BRCA1 RRM2B MSH2 NTHL1 SMC1A
Column: 41388_2022_2239_MOESM13_ESM.xls-Foglio1-Unnamed_1
Caption: of stem-like cells, in normal mammospheres overexpressing MYC (Fig. 1A and Supplementary Table 6) (GSE8640**7**)  Supplementary Table 7

Genes (29): DDB2 ATRIP CDKN1A ACTB CIB1 CDC25A ATR BARD1 CDC25C BAX ATM BRIP1 ERCC2 ATRX DDB1 ERCC1 BBC3 CDK7 CRY1 APEX1 BLM CSNK2A2 CHEK1 FANCA B2M CHEK2 EXO1 DDIT3 BRCA1
Column: 41388_2022_2239_MOESM12_ESM.xls-Foglio1-Unnamed_1
Caption: hallmark of stem-like cells, in normal mammospheres overexpressing MYC (Fig. 1A and Supplementary Table **6**)  Supplementary Table 6

Genes (29): MDC1 MLH1 HUS1 MPG LIG1 MBD4 GADD45A MLH3 OGG1 KHDRBS1 MSH3 MAPK12 FANCG MCPH1 FANCD2 PMS2 PCNA NTHL1 PNKP MSH2 NBN FEN1 GUSB H2AX PPM1D PMS1 PARP1 GADD45G MRE11
Column: 41388_2022_2239_MOESM12_ESM.xls-Foglio1-Unnamed_2
Caption: hallmark of stem-like cells, in normal mammospheres overexpressing MYC (Fig. 1A and Supplementary Table **6**)  Supplementary Table 6

Genes (29): XRCC1 UNG SUMO1 SIRT1 RBBP8 TP53 XPC RNF168 XRCC3 XRCC2 PPP1R15A RAD50 RAD51B RAD18 XPA TOPBP1 PRKDC RAD9A RPA1 RAD51 XRCC6 RAD17 TP53BP1 RNF8 RAD1 SMC1A REV1 RAD21 RPLP0
Column: 41388_2022_2239_MOESM12_ESM.xls-Foglio1-Unnamed_3
Caption: hallmark of stem-like cells, in normal mammospheres overexpressing MYC (Fig. 1A and Supplementary Table **6**)  Supplementary Table 6

Paper: PMC8993694
